Paper: PMC12619835 (part 6 of 10)
Source: Rummagene, which extracts columns of genes from supplementary tables. Genes are given as human symbols even where the study used another organism, and not in the table's order.

Column: 41467_2025_66007_MOESM8_ESM.xlsx-RUVBL1_peaks_AsPC1_BxPC3_common-Gene_Name
Genes (2400): RLN2 RNF13 HSD17B12 DHCR7 RPLP2 ZCCHC10 CAMTA1 ANKIB1 COMMD10 MIEF2 CKAP2 ELAC2 KDM4A ZBED8 WDR19 SAP30BP BORCS8 CRCP FDXR ZNF431 LUC7L2 CBLB BUB1 ANKRD54 POMT2 IMP3 DDB2 UNC5A MAF1 HSPH1 EMC2 SLC25A19 DCLRE1C GTPBP3 TLE3 EFCAB12 TFDP2 PIH1D2 FABP6 BSDC1 ABCB6 TXLNA SLC51B TTLL13 CPSF2 TBC1D22B ZNF443 ARL15 GRID1 LCN15 MLEC SERTAD2 DDX51 ANP32A LOC114841035 ZNF277 CLIP2 SIPA1L3 PDXK BTN2A1 PRPF40A UQCC4 FH ZP3 DEPDC1B CDCA8 CHD8 PTTG1 VASH2 WDR59 TYW1B GLS2 OSGEP GOT1 SRPRA EEF2 ZSCAN31 SHMT1 PRDM1 RLIM BPGM SRP9 BFSP1 RPL37 VPS29 RBM47 MYBL2 CFAP119 HYI EFCAB6 RBM12 VPS35 EIF2S2 NFIC MYH9 SRRM1 PRMT5 CHCHD1 THAP2 ARID3B ARHGAP21 CUL3 CENPU SERPINI1 DEPDC1 RAD54L TRAPPC6A EFNB2 SMG1 ZNF614 ERAP1 ATP5F1B SHC3 HNRNPR ELOC MSRB1 ZNF101 OAT ADK GINS4 NUDC PDIK1L HIBADH CDC42EP4 PBDC1 PRPF38A CENPK TRIM55 NUDCD3 ESR2 RAB3GAP1 DDRGK1 MAPK9 MTX1 DEPTOR C20orf96 PDCD4 NAB1 TOR3A TEF GAN UBALD1 CCDC148 TIMMDC1 ARHGAP26 ANKDD1A ECT2 H2AC13 UCP2 PCF11 ZNF343 CA4 SNRNP25 UBAP2 ZNF174 LONRF3 EVI5L MISP TRAF2 CABLES2 MPHOSPH8 MLX COQ5 FAM111A ATG2A TTK CTNNBL1 KANK3 PRPF38B PROSER1 KANTR MFSD1 ABTB2 RTN4 FDPS RBM19 GPR108 TFG ATAD3A HIVEP3 COPS5 GARNL3 H2BC3 DCBLD2 SPHK2 MPZL1 ZNF181 NABP2 GTF3C5 LCA5 UBR5 TRAFD1 GFI1B FAM117A NAIF1 ACSL3 SLC25A42 RPA2 NVL PSMA3 ZNF57 CNOT3 NCOR2 RNF4 MROH1 NFE2L1 RNF169 GM2A FAM161A METTL3 BANP HMGB1 DDIT4 HNRNPC RAD51B PSMA5 EHBP1 DIDO1 ZNF440 LETMD1 FAM117B UBE2I COX8A ERAL1 CCDC61 NOP56 SEMA4F COG4 PGBD4 ADAT2 PIP5K1A FMC1 ANAPC5 SIGMAR1 WDPCP RLN1 DEPDC7 HSF2 SFXN2 PANK2 CYP2U1 PTMA DCAF4 MTOR CACNB3 PLPBP DTL FLNA ZKSCAN5 H2AC18 IARS1 KIF2C RBM39 SAMD10 SLC38A7 RAB40B EXOSC1 XPO1 ABHD8 CETN2 ITFG2 AIFM1 FBXO31 WDR4 DIXDC1 SSR3 PPP2R1A EEF2K YJU2B OR4D9 FOXJ2 TRMT6 ACTR1B EIF2B2 MXI1 POLR3A STOM ZBTB20 RHOF NIPAL3 ADISSP MPV17L2 NCDN GPR84 DDX23 SLC46A3 DDX56 ATP6V0D1 LAPTM4A TTLL6 FOXN2 ERVK3-1 SLC37A4 WDR25 MIS12 YPEL2 RPL7 AARS1 RPS11 CDK2AP2 HYCC2 ACSM3 MTHFD2 NUCKS1 SEC23B SPATA2L FAR1 COQ6 ARHGAP19 VPS33A LRP8 HMG20B ZNF75D PHPT1 TRIP11 HEXIM2 INTS3 CTNNBIP1 SOCS5 RIDA GLOD5 LRRC8D SP2 MRPL30 TM9SF4 ESCO2 DDA1 SURF6 ELK1 TMEM126B FBXO24 KBTBD4 RPS15A FAM110A NARF DHTKD1 STRIP2 DYNC1H1 NXPE3 RALY MAP2K3 PTBP1 TTLL11 TAF1 TMEM67 BOLA2B TLE4 HMGB2 MEGF9 DAZAP2 DOLPP1 ENSA SRSF8 MAN1C1 EPHB4 ARHGAP35 UMPS THG1L DIABLO CHCHD6 RNFT2 DYNLRB1 BUB3 WDCP STYX AP3S2 HERPUD1 TEX10 SCAI CCT2 KIF4A PXMP4 STARD4 SEC31A NADK2 SMC3 FRYL CERT1 DGUOK SFXN3 CWF19L1 AP2A1 RPN2 LAMTOR4 PNRC2 ZNRF2 PGM3 PPFIBP1 HSPA2 SLC35A1 KMT2A OASL ZNF133 SLX4IP TPX2 CFAP36 ACAT2 AASS PIP5KL1 FGF3 PTK7 SCRN2 NCAPD3 TMED7-TICAM2 ENTPD7 KYAT3 VRK3 TULP3 CIP2A NANOS1 PPP4R3B FDFT1 TMED1 COPS7B RSPH1 LAMTOR1 DYRK1B NMNAT1 GDI2 LNP1 H2AX HNRNPAB ZNF44 AIRIM SERINC3 ZSWIM8 CGGBP1 LZTS3 KANSL2 SLC25A37 SACK1A TPRN PUS10 STIP1 PIMREG NDUFAF1 KMT5A ATP5PD RAB5IF ZNF670 PUS3 GNGT2 RND1 IFT57 VBP1 FAM185A UNKL PLK1 RNF121 HYOU1 PSMB10 OTULINL SPRYD4 GATAD2A GDE1 MLF1 HYKK RPS24 FBH1 MYH10 HNRNPA1 CEP78 STX6 SGO1 HDAC1 ULK1 LAS1L EIF3D CDC42EP3 TEPSIN AKR1A1 HINT2 CEP192 MSX2 GNS ZNF138 USP16 F11R RNF34 PRKACA ZSWIM9 ARRB2 TIMM44 COG7 PANK1 RRN3 SF3B3 RUMY3 KANK2 OSBPL3 NFYC MRPL36 EARS2 PRRC2B C5orf34 KBTBD3 RBM48 LMAN2L RILPL2 LACTB2 NPAT MAEA RRM1 TMEM126A RBL2 LRPPRC OSBPL9 GTF2B MBIP MAT2B EPG5 HSD17B7 DRC3 MED29 NDUFS4 SLC19A2 CDCA3 QTRT2 ZCCHC4 MAML1 ZNF268 AFF4 BSCL2 ELMOD3 NSUN4 OGDH KLHL24 IGFLR1 SAMTOR MMACHC TDG MAST3 ZNF564 ZC2HC1A TCEA1 H3C2 PJA2 VCL MTERF2 SNRPD2 HOXB7 MKNK2 SND1 TAGAP CDC45 MTA2 PCIF1 SOS1 COPS7A MRTFA CLPTM1 CNBP RPL7L1 WWOX MTURN TMEM230 ERI3 CCNB1IP1 TTC7B PSPH VMAC PROSER3 CCDC186 RAB8A SRGAP2C YJU2 ZSCAN2 PSMC3IP TM2D2 NR4A1 UACA TMEM160 AZIN1 PCLAF DCP2 NDE1 MIS18BP1 OR1D5 TTC23 ARRDC3 RFX2 GCSH ZNF200 ATP5IF1 CCNG1 BDP1 MORN4 ZNF827 SNRNP48 CCNA2 GPX4 LYST H2AC19 ATPAF2 FANCF MTMR4 ALKBH6 FAF2 DDX41 CDK19 ZMYND8 HRC TEDC2 NAP1L4 TCP11L1 DHX57 ADD1 FBXO5 NDUFAF6 UMAD1 JUP PSMD4 HMG20A ATP6V1E1 ELOB SACK1D SLC11A2 EIF4A1 ATP5MC1 SNX13 WBP1 H3C14 WDR81 SUFU WBP1L CENPX MRPS28 PAK4 QRSL1 DDX50 KATNIP BRWD1 PGAP2 SFSWAP POP1 MSTO1 CLPB C3orf18 ZNF862 TYW5 BRMS1L H2AC4 PDK2 TPRKB CTNS AP5Z1 ARL4A SERTAD1 LOC112694756 CCT3 SEPHS2 MAD2L1BP SLC25A48 SSC5D COQ8A ING1 CKAP2L FBXL19 RCL1 ZNF436 SAP130 SRL KIAA1191 HMGN2 ZNF775 IPO11 THAP5 MRGBP ZNF322 MRPL4 KANSL1 KAT7 ANKMY2 SYNGR4 TXNDC16 TRIP4 RHPN1 CNOT1 PSD4 ZSCAN32 EXOC4 CENPL NUP214 RWDD1 ABAT PPP1R3B C1QTNF6 SIX1 ZBTB3 ADAMTSL5 PRMT1 PNPT1 SAXO6 ATF2 HSPB1 POLR2K PMS2 RSL1D1 NFKBIB MAPRE1 THAP6 TUT1 PRR13 SFPQ UBXN11 RAB3A EDF1 SLC25A23 CDH1 PNN TPRA1 NNT KHSRP HSPA8 NUMA1 UVSSA ACTR2 E2F1 MYL11 MAP6 TTLL9 VPS37C C2orf76 RPGRIP1 HMGN1 FRMD8 CDK5RAP3 IDH3G THRAP3 CCNE1 PPIA RPL5 RPS6KA2 CKS2 KDM6B RAP2B UPF3B PHKG2 BCDIN3D PHF14 ZNF267 MAP3K3 CCDC32 CHORDC1 NAGLU SEC14L5 SHKBP1 NUCB2 ENDOG LMCD1 ARHGEF9 IFT27 CDK5RAP1 RECQL H3C3 THAP8 PMEPA1 SPC24 NUDT19 NACA NEMP1 ZWINT ZFP91 INKA2 ENOPH1 SF3B5 ZNF556 RAET1G CBX5 PEX2 ABL1 SH3PXD2B OS9 RBM4B CFAP300 UBE2S CALM1 CRADD PIP4P1 SIX5 HAT1 ZNF20 UBALD2 VPS11 ARFGEF2 FLYWCH2 MGA CCNB1 FUZ SNRPG RABL3 ZNF77 BRIP1 CENPA MRPL27 SLC38A10 DCXR KIFBP ZSCAN5A PNPLA8 ALKBH8 RPS6KA5 POLRMT TRIM45 IGSF9B GPALPP1 ENAH TAF6L KIF18A ZNF234 ATF4 DUSP23 MMS19 TXNIP BTN2A2 CAPN10 H3-3B APC CYTH2 LGALS4 PSMD10 SMARCAL1 BAZ1B SCYL3 HDLBP KLHDC10 SLC26A6 OSBPL2 SCARB1 CAVIN1 TRMT2B PC MRPL47 ALDH6A1 METTL2B SREK1 CCND1 EIPR1 TRMT112 GATAD2B ADNP HYLS1 YWHAB FMNL3 KBTBD8 INTS4 OR10AD1 RPS8 PCNX3 CLCC1 UTP23 LSM1 AKR1C2 MMAB ZNF260 ZMYM2 FRMD5 TMEM45B TPGS1 C5orf15 KDM3A FKBP14 ZNF816-ZNF321P STK10 PPM1A RNF213 RBM5 BBS1 GOPC TMEM267 SDHAF2 RHBDD1 DUX4 ZBTB32 SF3B2 SNAP23 INCENP RNF26 UNG RPL13 CTH HELB PSMA4 TSPAN33 WASHC5 MXD4 TARS2 TEDC1 SEC61A1 BRPF3 MPHOSPH9 JPT2 TANGO2 HSPA5 P4HB SPINK4 TRMT1 ATG4C SPAG4 CYRIB MFN2 SDF2L1 CLIC5 SNRPF ILF2 FXYD4 TP53BP1 KIF18B NDUFB9 EXOSC8 SLC35E2B MNS1 ZFP90 FAAP24 CDC25A MSH2 PAGR1 SESN3 CTTNBP2NL AKAP11 MAMSTR CPD ISOC2 PER1 VAMP1 ATP6V0E1 ALDH16A1 ZNF107 RCCD1 FBXO46 C2orf42 HSDL2 SDHC IP6K1 TESK2 PSMC4 ANP32E FASTKD3 ATXN7L3 ELF2 POLL ZFYVE26 CCNF PPM1B HBP1 NAXD CYBRD1 NHP2 PSME3IP1 TXNL4B H3C11 GALT HIGD1A RRAGC NRDC MID1IP1 SWSAP1 RUMY1 ZNF367 ETV5 KLRG1 NUP188 RUFY1 DNAAF10 GABARAPL2 ZNF414 ACTN1 TMEM138 KPNA4 ZNF718 GTF3C6 YIPF4 PDP1 CEP152 NUP62CL NUDT16 DHX30 USP42 CAB39L GPHRB NDUFB2 KATNAL2 CHKA VIPR1 TMEM216 ZNF669 ETAA1 STARD3NL ZDHHC24 RUMY4 CSTF1 RPL7A PDIA3 MTF1 LTAP1 C11orf98 GINS2 PMS1 TBCCD1 CDCA2 CRELD1 IER5L PTPDC1 GART PPP2R5C DNAJC14 NFATC2IP ATP8B3 ABHD2 CRYZL1 PEBP1 ZCCHC8 WHAMM CGRRF1 NDUFS8 KNL1 KCNG1 DERL3 PDE4DIP LMAN2 SPATA24 ZNF519 CCT6B RCN2 DPH2 MTMR12 SP4 GGCT ADPGK ESD CEP295 PTPN4 RAB5C DNM2 ZSCAN21 POLD4 GRK6 ZDHHC5 PANK3 HIRIP3 DDX39A TICRR HRH1 PCNA PLEKHH2 KLF9 SPTY2D1 CACNA1G INSIG1 U2SURP ARFGAP2 DLAT ZNF225 ZBED5 CFAP157 CEP131 HSPA14 NUP42 CIART WFS1 MAP4 ZNF776 ELOVL3 WNT8B DOCK4 IER5 SETX TFB1M UIMC1 NFIA ZNF425 ARRDC4 HNF4G RDH11 ARMC1 ZNF324B EMD SBDS MXD1 CPNE8 IVD ZDHHC13 VCP RAB5B TMEM205 WTAP PYCR3 RFWD3 COPS3 APLP2 FLYWCH1 ATP5PB DIMT1 UCK2 STAT2 USP49 MRPL18 DBP PIGS PKM ARAP1 DNAAF3 SELENOK LSM5 DLG3 DIAPH3 FIS1 METTL22 ZBTB7B PET100 BCL2L1 APTX CCT5 DLD PRADC1 ALKBH5 SUCO NAPEPLD ANKHD1-EIF4EBP3 LCLAT1 LMNB1 YTHDF3 DTWD2 CRYBB2 CNNM3 OIP5 UBE2V1 TNIP1 SP3 PTCD2 RBM42 DCTN4 VKORC1 ZCCHC17 NANOS2 TP53INP2 OXSR1 ANKRD27 PLEKHA6 LETM2 PPIP5K1 TMTC4 MED7 ZNF253 VPS26C DNAJC4 SLC52A3 NBR1 HMGB3 SEL1L HACL2 PPP6R3 NXT2 TCERG1 POLR1B MANF AIP ANO10 CDC27 UQCC1 DPF1 WASHC3 ZNF627 CDC23 RALGAPA2 COX7C ZRANB3 EPB41 CEP41 PSMD5 MCCC2 NICN1 MCAM IFRD1 ANAPC15 CIT ZNF629 ISCA2 CDKN3 COX6A1 TUBB4B IFT122 GNPDA2 CD46 LUC7L H1-5 ABCB8 L2HGDH CEP44 KLF5 ADRB2 CDC25C MRPS15 CORO7 PTPN1 KIF14 GOLPH3 NDUFB11 LARS1 POLD2 PRCD CD82 RAB1A SNW1 ASL AKAP8L MARCHF3 EMSY ZNF92 KIF11 MRPL32 BRD8 ZMYM5 CREBRF HMGCS1 KPNB1 FUCA1 ARRDC2 STX16 BBS10 HES1 HPN MRPS30 EEF1E1 CNOT4 KPNA3 HIP1 MRPS24 TOMM40L SLC22A4 ELOVL5 EDEM3 DYRK1A ITSN1 GSK3B PIN1 CYB5B CYSRT1 DNAJC27 RRP9 ALG1 CIC ZNF548 SNRNP35 WBP11 MTFR2 GALNT18 PICK1 WIPI1 DCAF6 WBP2 RNF6 PCNP EMP3 OPA3 CMC2 HAUS2 TRMT1L ATG10 AGBL3 TNKS U2AF2 NUDT16L1 RALB PEX16 WDR6 NUDT13 ZNF469 CEP68 CNEP1R1 ZNF688 VIRMA STMN4 LGMN EHHADH HOMEZ CCDC30 TMEM179B NDUFA5 USF3 HNRNPUL1 SPNS1 KMT5C UTP11 BTG2 ODF2L LIN37 SLC25A35 TMEM232 TAF8 TMEM45A LRIF1 RSRC2 POLR3F INTS6L AMD1 TMEM109 CFAP20 GADD45A TOB1 EEF1A1 UPRT VPS8 CCNB2 JTB SUOX PISD PRRC1 KLF6 SNRPD3 EID1 RBMX DKC1 METTL6 DNAI3 CHD6 ARHGAP4 AMACR MCM3 MN1 TDRD3 PRR14 TK1 NASP UROS NAA60 SSX2IP ZFAND3 SULF2 APBB3 NUDCD1 ZNF664 FKTN CENPI THAP1 NUP93 ENKUR EEA1 GOLGB1 TIMM17A SERTAD3 AEN TENT4A EPB41L1 TSPAN31 ZNF563 PRKCSH TIMCC CDC14B KCTD20 DERL1 CEP85 ARL2 THADA EIF2AK1 ZNF48 YIPF6 UBAP1 STARD7 ZNF764 RRBP1 TMEM59 RASA1 RP2 ACTMAP DSN1 TYW2 STPG1 COQ7 GRPEL2 ARMC8 TRH EMC4 PPIL4 RUVBL1 ZNF713 ENPP7 DDI2 ARL6IP1 CETN3 NUP155 EIF1AD GPR19 TRMT10A TPP2 FBXL13 AURKB MON1B FUCA2 CTPS1 ZNF586 BORA SMCR8 RAVER1 BRMS1 RBM27 FAM222B C6orf62 AK2 SEC22C CEP57 PARS2 GINS3 PRKDC FBRSL1 MARK3 EIF4E WDR55 HPD SRP14 BCKDHB SRP19 SERF2 ZNF747 ACTR1A ZSCAN20 PKN2 TMSB10 MSMO1 TXNDC15 DNAJC13 HSPA9 BAHCC1 SLC26A2 CNPY3-GNMT RBM4 CCDC102A GOLGA6L10 CYP2R1 RAD50 ATAD2 PRIM1 RUVBL2 SREK1IP1 MRPL50 HELQ DUSP7 ZNF8 MCCC1 ESRRB POGLUT2 SRF TBCB LCN12 ZNF441 CALR3 FICD ZNF574 SLC30A2 DNAH6 H2AZ2 PRKAR1A NTAQ1 ZNF141 KAT5 PARPBP NOP16 ZNF615 TFB2M RPL36AL SUN1 PPP1R3F OSCP1 PIK3R3 H2AJ RHOB NELFCD VMA22 SLC39A1 TMEM231 EBAG9 MRPL28 SLBP ZHX1 MARCHF2 FMN1 DTYMK AK1 WDR45 DNAJB12 DAGLB PSMD14 SNX12 PYCR2 SH2B1 CENPM KRABD5 DLGAP5 TNPO2 RNF44 HJURP LTN1 CEP164 PPP2R5B SESN2 MIIP ZNF749 NXT1 RAD54B FZD5 FYN TARS1 POLR2M ZNF789 ZNF250 B9D2 BCAS3 ATP9A EIF5 KCNAB2 TOB2 HERC3 MUS81 G3BP2 SFXN4 AMER1 TMEM53 FTH1 PSMC3 IFT140 NUDT22 TRIM11 CHCHD2 RBX1 CAPRIN1 PGP CLCN6 RPL9 ERG28 TRUB2 RPRD2 RBM23 YEATS4 PER2 ZBTB35 PRSS22 ARL16 GRPEL1 TRAF3IP2 FANCA PRR12 C2CD3 TPST1 PREX1 EIF3F CBFA2T2 GRAMD2B GORAB MOSPD3 METTL13 GNAZ GET4 OSTC ORC3 GTF2IRD2 RPUSD4 SFXN5 UBE2F SMIM26 ZNF622 GLA ZNF655 CLNS1A GSS PCCB NAT16 STING1 ANKRD33B PTRH1 GUK1 ZNF397 PHF6 CDC6 ZNF608 NCOA2 ARMC9 KIAA1586 SKA2 PRDX3 CANX HNRNPL SLC30A6 CWC15 HIKESHI SLC25A44 AP3M2 SIN3A MFSD8 AAMDC ARL13B SAMHD1 H3C15 C19orf84 SPC25 MPP2 TIGAR RAB40C FAABTP HNRNPLL MRPL3 NR3C1 C5orf22 CFAP43 GANAB BABAM1 AP4M1 DCAF11 FAM174C GTPBP1 DNMT3A RUSC1 ZNF526 DCTN3 UGP2 MAPKAPK3 SPOUT1 PRPSAP2 MTMR14 SLC2A8 NFKB2 RAD9A ZBTB9 KDM4B FOXJ1 VASP GINS1 AP3D1 HSPA4 SWT1 CAT ARID4A DCTN5 TIGD6 MAGI3 ZNF678 HMBS PIGBOS1 CBFB CCDC28A ATP5F1E NAA40 LANCL1 PNKP TASP1 KAT6B ESPL1 OARD1 POP5 BCKDHA DMAC2 ZNF230 M6PR DUSP10 NLK ANKRD39 ENOX2 APOC1 DHX29 SARS2 LRRC14 TBC1D31 GBF1 PMF1 EFCAB14 RUBCN RIMOC1 ALG11 MRPS17 POLR1D PAN2 RBM14-RBM4 PDCL PRCP PLK4 TMEM165 NEURL4 MVD SNX11 EEF2KMT SLC2A1 INPP5B BCL7A TROAP MAN2B1 DEXI MYH14 SCD MTHFD1 TCTN2 UFC1 COG6 TNFAIP8 SLF2 TYW1 PDPR MRPL11 KCTD7 COPZ1 ETV4 CATSPERD OXNAD1 CPEB4 SPRYD3 TLE2 NDUFAF2 SRSF6 FLAD1 KAZN MLKL ABCA7 ZNF768 DZANK1 GABPB2 COX5A HMMR ZNF780A GSTO2 ATP6V1C1 DHX35 PLA2G15 HMGN3 PCYOX1L ACAT1 PTPRA ZNF195 ZDHHC9 SF1 COPE SEC11A KCNK1 ALKBH3 KIF22 CHD9 OGG1 PHF5A WDR89 DCAF7 NDUFV3 H2BC11 SLFN12 DNAJC24 DCTPP1 NAV2 CBX8 RPE NDUFA2 PHF20 AAMP KIF16B DNA2 MTR EMC6 SYVN1 GOLPH3L PPP2R5D AAR2 DDX11 KMT2D TERF1 LMLN PHB1 CHAF1A PPOX ANKS3 CCNJ C7orf57 CHCHD3 CDK1 GMFG PSAT1 FAM221A TLE6 TMEM170A LYRM7 GLUD2 POLR3GL NCAPD2 FAM91A1 SLC39A3 BORCS6 ETF1 SFN H2BC17 CENPF ZNF416 STIL HDGFL2 IBTK RBBP4 STXBP5 H2AC21 TMEM192 PDRG1 TATDN2 PDP2 ATG9A SLC25A17 PRC1 HLTF CAPZA1 E2F8 CHAC1 DEGS2 C14orf93 XRCC4 METTL1 ADRM1 IDH3A ARHGAP12 SAPCD2 EMC9 MKRN1 MTM1 METTL27 TPM3 LZTFL1 AKAP8 CHD7 ATP6V1G1 FNBP4 RTP2 FAM3C PMEL NAGPA MAPK7 NSMCE1 MEGF8 VMA12 HMGN5 SLC25A28 NEK2 CLN3 GCDH ARL17A MCM6 HSCB SCLY IFT172 ETV1 PPP2R2D ROGDI HNRNPK NGDN CYP51A1 CALM2 SPEF1 PAAF1 RPUSD3 PLPP1 GMPPB JPT1 FAM204A ZCWPW1 SC5D TCTN3 SERPINH1 PEX7 TMEM235 TCF12 MEF2D IL21R CDKL2 STX4 TMEM243 XRCC1 NF2 HEXIM1 ZBTB26 ZNF675 LBR TSPYL2 EFCAB11 MRPS9 CTNND1 COQ10B CFAP184 NUMB CCNG2 TTBK2 PPP2R3C COA7 BET1 ZFTRAF1 MEOX1 STOML2 SARNP GNPDA1 RSBN1L ZC3HC1 TMEM183A XRRA1 DHDDS TENT5B NONO TMPO STAT1 GAS2L3 DCAKD KLHL25 SBNO2 FBXW11 SETD3 CENPC ZDHHC11B RBM8A ZNF687 AKTIP INTU UBE2C STK40 PPP2R5E KIF23 MROH5 PRICKLE3 MORN1 ZSWIM4 FKBP3 SLC33A1 ACAP2 LARP7 MAP3K9 ZNF785 ZNF738 CENPE IFT52 DNAJC30 TGOLN2 CACTIN CEP126 RAB11B RNF20 GDAP2 MCM10 PFDN5 UBA52 ALDOA HDDC3 CREB3L2 TESK1 KIF20B NUP43 PWWP2A SENP2 RTRAF EXOSC2 CABYR UBP1 KIF1B ZNF555 SOX4 TMEM8B CBR1 BCAS4 THUMPD3 MED18 TMEM94 MRPL41 TOMM40 ZNF17 DNAJB5 FERRY3 RSU1 NUCB1 SPTLC2 C22orf39 RFX1 CCNYL1 YARS2 TFAP4 RABEP2 MRE11 COPS4 ANG SNRNP70 RAMAC SLC35D4 ZNF552 STAT3 TFCP2 APMAP CREB3L3 ZNF774 MRPS6 TTC9B H2AC11 TIGD3 BMAL1 CLIC4 ZRANB1 TPD52L2 GNA12 SMIM7 NUDT2 YPEL5 ETFA MED24 UBE2T STT3B TTC9C WNT11 PABPN1 RAD1 SCFD2 TMEM168 KATNB1 DUSP6 ATXN3 LPCAT3 FER PRDM7 SHB STARD13 ITPR2 PNPO ZNF837 FANCG PLA2G6 ACBD4 TUSC2 CHMP4A PET117 H1-2 SEPTIN7 PI4K2A ARAF MATCAP1 CCDC51 OXLD1 ARL6IP6 BBX FBRS CHST5 CKS1B CHLSN MPND IDI1 GTF2IRD2B KPNA6 ECSIT ACTL6A PPP1R8 PDCD11 MKLN1 ZNF398 HAPSTR1 TKFC ZNF500 USP1 KIAA0825 PHETA1 DRC12 SP1 ID2 ALKBH7 SLFN5 GET3 TMEM60 CLTA MAGT1 ATRX PEX19 UTP14A IGF2BP3 PITRM1 DDX27 MATR3 CDKN2D SPAG7 MUTYH DPF3 CYLD DDX54 PDX1 MBLAC1 PIK3C3 STK11 PIGO PACSIN2 H2AC7 FAF1 RPL14 GLCE SPEN EZH2 HK2 NUBP2 RERE EXD1 PGD PLA2G1B LSM4 ZFP64 ZNF263 ZKSCAN2 MRPS27 AZIN2 KGD4 CENPP ALDH3A2 PLCG1 MNT TRMT61B BBS12 ACYP2 SETD1A H2AC25 GPR180 GLO1 RPL18A PPM1K EPOR CNOT6 PIK3IP1 NOL6 NDUFS6 FNIP1 RNF181 LYSMD3 TERF2IP SLC24A1 TOP2A EIF3E ZNF714 ZHX2 GMNN DSE SCAF8 FAM76A C10orf143 SFT2D3 DHCR24 ABHD11 MACO1 CALR CSNK1G3 ERCC2 MAVS H4C1 RHEB MRPL16 ZNF875 QNG1 ATXN2L RAP2A PIF1 TSLIG1 DHX15 KLF10 AGBL5 TOM1 SORT1 TMED5 PSMB3 ZNF823 RHNO1 ZMAT2 MGAT3 LRRC74B ATP5MF ZNF689 PIM3 GSPT1 HS3ST3B1 ING3 DCUN1D4 H2AC16 ZBTB5 C9orf78 DNAAF9 ORC2 GCA IFT81 TRIM68 ADAM10 CCDC66 PTK2B PAM PEF1 RNF19A MSANTD4 ZSWIM3 BBIP1 CELF1 SLFN13 SLC2A6 TARDBP CRY1 PIN4 CTR9 TMEM218 DCAF15 RAD52 TCF3 HINFP BAIAP3 IDH3B ELP4 PCGF1 GRN C9orf85 UQCRC2 MCM5 ZC3H7A TYSND1 SOD1 SDF4 RRM2 CCT8 MIX23 NAT1 MED13 HAGH DUSP19 PFN4 COX6B1 DNAJC8 SEC22A ZNF446 MRPL37 DMAP1 PLCXD2 RNF7 ZDHHC12 EEFSEC ZC3H6 WASF2 SSR1 TSPAN15 SRRM3 PLEKHH3 RAE1 TYK2 GLYR1 DRC10 NKX1-1 DPF2 FHIT SHCBP1 ZNF335 PASK DDX6 ZNF506 IL2RB PRR15 RMND5A EEF1G WDTC1 DBT MRPL48 CAND1 UBB PGK1 ALDH4A1 STPG4 DDX19A AGFG2 STX5 REEP6 MYNN FBXO4 ANKRD11 TIMM50 FAM111B ZNF680 LSM14B TMEM161A YBX1 ERV3-1 RNPS1 GOLIM4 OSBP MTFR1 TINF2 CCNT1 LDLRAD4 CNTRL RNF223 ZNF691 COMMD9 DDOST DCPS FSCN1 ST7 RPUSD2 H2AC12 TENT5A TBP RPL13A MYC NEK7 MGME1 ZNF273 ZNF207 NAPSA LEMD3 ELP6 MXD3 MPP7 FUBP1 TM7SF2 GTF2A1 ZNF672 ZNF124 MEAK7 AKAP14 OGFOD1 AMMECR1L ULK4 TMEM97 TSC1 MKI67 ZSWIM1 SGK3 WDR5 RTEL1 MYO1E LMBR1L TMEM120A SLC68A1 TCAF1 UQCC5 VEZT MTO1 NUCLEOLIN ALG12 ACYP1 HMGCR NRXN2 MIER1 ZFAND4 RPN1 CYTH1 ADGRF3 SLC25A36 GPC2 RFX5 EAF2 HYCC1 PIGT MIGA2 LMO4 MED21 PDE7A SIVA1 MORF4L2 NAPA NR1H3 ALG3 MED19 DRC9 TMEM9 SS18L2 EPC1 TM2D1 TRIQK TUT4 H2AC15 ASPM UBXN6 NUP88 METTL17 RAB35 DHRS7B CLK3 HNRNPA0 CALU CTF1 ZMYND12 BLM CSE1L TMBIM6 PPIL1 SLC4A7 NUAK2 DNM1L ZFP3 YIF1A GJB1 AKNA YWHAQ SLC25A27 TIPIN SRSF3 MED30 IP6K2 CEP250 PRDM10 C21orf58 RPL41 ZNF766 E2F3 FAM32A SLC41A1 GIPC1 L3MBTL2 CLK1 TMC7 ZBTB40 ATF7 IFT56

Column: 41467_2025_66007_MOESM8_ESM.xlsx-RUVBL1_peaks_BxPC3_only-Nearest_Ensembl
Genes (1823): BRCA1 SLC31A1 APOBEC3B LRRC61 SIX5 U2AF2 ADRB1 TKT LIX1L GNAI2 ZNF362 PAK4 CGB1 TAX1BP1 POGLUT1 EPHA7 GNAI3 TMEM33 MAST4 CATSPERE CYB5B FAAP20 MLN RAB14 FAHD2A ARHGAP18 SOAT1 COTL1 ZBTB43 SPCS3 CAVIN3 HLA-C CCDC9B CCDC14 NANS FOXQ1 ZNF543 ARID1B H1-2 DNASE2 ARHGAP33 TSHZ2 NINJ2 NAA50 ZNF14 KRT78 NR4A2 ABHD2 SCFD1 MSANTD3 HOXB13 ZNF704 TRIM5 GLS2 TPCN2 GSG1L CIB1 AMOT STING1 SYMPK EGLN2 PPM1D SLC4A11 PMEPA1 PPIE MPHOSPH6 STPG4 MFSD2A ETS1 ZNF468 INTS6 TTC33 PRR36 TMEM217 CCDC167 URI1 SGMS1 KDM8 JOSD2 ZNF791 IZUMO4 MAP2K3 SELENOM ZC3H8 IGFL3 GRIN1 PHACTR3 STMN1 SMIM29 SUN5 OR2K2 NKX3-2 SORD ACSS2 RRAS ZNF100 ZCCHC3 IRF2BP2 DIS3 HAAO GSDME CDKN2C B3GNT3 SMAD2 FAT1 CNOT8 ARHGEF28 PLXND1 BCL11B TENM4 EEF2KMT NARS1 MAP3K13 NDUFB9 SUV39H1 ATF7IP2 SNX10 RUMY3 PTPRG TBC1D17 RNF8 HYPK CTSV PRELID3B SAMM50 RFT1 MINDY2 AARS2 ANXA6 PITX3 DDT ERGIC3 CYP27B1 ESYT1 OTULINL ZNF697 SRD5A1 TFPT TSPAN13 GTF2F1 GLUL FAT4 ZSCAN22 NIPAL4 INAFM1 ANKRD7 NOS3 GALC MRPS11 TRIM16 MAMSTR NKX6-1 ZBTB46 EPS8 PLPP4 FBXO21 TXLNG SPINDOC KCNMA1 DDAH1 NSUN3 SCOC MDGA1 CLEC3A ATP6AP2 SOCS4 HOXC13 KIAA0513 RNFT2 RAB21 MFSD11 ZNF747 VAPA ZER1 MED17 MSX1 NUDT15 SETD7 ZNRF3 SNX32 FN3KRP SERTAD4 SORBS1 IL20RB GTF3C4 CDK5R2 MOB4 TTC4 ZNF491 KYAT1 FHAD1 LDB1 SLC10A3 GPR85 RAD18 PHF20L1 CLASRP SREBF2 SMAD6 POU2AF3 YWHAZ CNGB3 MYO10 KDM2A SEC31A IVNS1ABP DTD1 SLC22A31 DAW1 SNTA1 HRC CSNK2A1 PIGN VRK1 IL22RA1 AKR1E2 CCNO MUTYH SMIM12 GUCY1B1 C4orf33 ABLIM1 ACOT11 ZFP90 AGPAT1 ACSF3 PHF20 SERPINE2 MED8 TADA1 PHTF1 ALAD ATP6V1E2 UXT CDK4 PDGFA SNN EFNA5 DERL1 STRA8 ZBTB48 ZNF75A UBE2I GCLC RUNDC1 ADD3 KLHL36 BCAR3 GMPS TNRC6C GPRC5A VPS18 GPHRA UNC5A PARP6 USP2 RHCE PTPA KHDC1L BTBD3 GPX1 AVPI1 CRYBG2 PPP1R3C PABIR3 CDK11B LRFN4 U2AF1L4 CTSL ANO8 TCTA CACUL1 RBM6 KXD1 GLYATL1 PPM1N YIF1B TCEA2 BCL2L14 RIOK1 GSN TRIM59 LIN7B SMPD3 NUDT8 SHKBP1 MAK CCDC82 ERCC6 RPS6KA4 SLC43A2 FRMD3 TRAF2 AAGAB GCNT4 FKBP8 NSD1 PRR12 SDC2 PTPRJ GP9 ZNF567 CTTN PRX KHNYN DPEP3 UBE2D3 DFFA NKX3-1 THBS1 GCNT2 VWDE ASTN2 TAS1R2 TCF12 RNF31 CYSTM1 TRAPPC3 DCD P2RY2 ZNF529 TMEM88 SNTB1 PRKD2 ST18 LAPTM5 ARMC9 ANKRD33B TMEM125 ESRP2 MAP1B WDR53 WDR7 TMEM62 KCNK3 BSG UTRN CPT1A NEDD4 HLA-A LNPK VMA22 S100A11 ZDHHC11B ZNF442 PAICS MRGBP RSPH4A SLC18A2 KCNJ18 DYNC2I1 LRIG1 LTA4H MRPL55 NOP53 ATXN2L SESN2 CNTROB ZSWIM9 ZNF544 HRAS EYA2 SMARCD2 CD37 CNTRL TENM2 PLAC1 NEDD9 KRT16 LAMP1 ATP5MC2 TEAD4 ONECUT2 PPFIA3 ZNF320 BSN PCLO IFFO2 HECTD1 BRD3OS LSM4 CXXC5 KCTD15 TMEM87A ADAM8 PLCXD3 SLCO3A1 HNRNPUL1 PSMB1 IST1 SLC8A1 NUDT19 PODNL1 PPIB HEY1 ZNF610 IFNAR1 RTN3 ZNF304 CELSR2 TRUB1 TMEM52 RSRP1 PABIR1 ATOSB C6orf120 ARG2 ZBTB32 ABCA7 COX14 SLC43A1 GPATCH2L PRKAA2 OTUB2 BFSP1 TELO2 COA7 CEBPG LRFN1 PIK3R3 ZNF700 HMGA2 RXRA NDUFB11 ZNF385A ZFAND6 ADAMTS17 MCMBP CNOT3 CNN3 ZNF500 DAPK2 CTSB ZNF367 ARRB2 RBPMS2 COPB2 SLC6A1 OGFOD2 EMP2 RHPN2 STK38L KAZN FASN FGFR1OP2 COL5A1 ELAPOR2 FBXO25 PGCKA1 ARHGDIG VAMP7 MECR RPS16 ATG101 KCNC3 NOL3 ZNF805 PEDS1 HSPH1 GIMAP5 KMT2B H2AC14 LRIG3 POP4 ZNF134 RPL10 ATOSA BNIP3L SACM1L COPS3 SHISAL2B G6PD AMD1 RGS2 KRT83 GATA2 AKT1S1 GTF2H1 ASH2L HCN1 FMC1 AGTRAP CDH4 DDTL KRT80 ENPP5 POLG SATL1 HTR6 PPP1R42 SFR1 PSMG3 BCLAF1 LMNB1 ADAM33 SSU72 PLEKHH3 TSC22D2 GCNT3 MTMR3 CFAP58 TCEANC JMJD6 UHRF1 RTF1 USP14 C19orf73 FCHO1 PLOD1 DDIT3 BSCL2 MDK ZNF136 WDR17 SPHK2 POFUT1 POGZ TRMO BCL2L12 MRPL15 MEF2A HECA DNAJC13 CTBS ODF2 EDC3 CHST1 PDHA1 ZNF763 INTS11 POLR1E KNL1 ZNF286A STX7 ZBTB7C UFM1 NMBR CLSPN ELF3 SRL L3MBTL1 TAOK3 CCDC34 RBP1 NISCH TARBP2 DCPH1 RELB C1orf141 NACC2 CLPSL2 MTFP1 UCHL3 EID2B GOLGA1 BMP6 TJP2 TTYH3 KIAA1210 MYO1H PRKAA1 TMEM168 IREB2 PLIN3 SSH3 ZNF558 CKAP5 BMF TCF19 APOLD1 DLGAP4 ESYT2 VIPR1 MICALL2 AMN1 MTSS1 CELA3B SNX1 CRIPT ZNF524 CREBZF TEX9 SLC22A11 DOCK7 PALS1 LGR4 BLZF1 AFG3L2 NDUFS6 TBX15 SAMD4B NCBP1 ATP1B3 GPRIN1 CNDP2 PRDM9 NCAPH DMKN CHCHD6 RNF41 GPC1 ZBED4 TAF6 RPS5 H2BC17 TSC22D3 LRATD1 TMPRSS9 ZNF772 EGFR SGPP1 SAP130 DRC4 FPGS USP48 STK35 NKTR MACIR HSD17B10 TICAM1 ZBTB10 MRPL33 EEPD1 HSPA1B PMPCB ACAD11 ZNF557 TOP1 IL12RB1 PBX4 C1GALT1C1 RPH3A DLEU7 RBM14 FYRD1 FANCM TMEM134 NEU1 PRXL2B DAPK3 CLN5 TSNAXIP1 TP53BP2 PHLDB3 SRSF3 RABAC1 PLD3 FBXO16 CSAD ZNF736 ATAD3B MAP3K7 RACGAP1 ZNHIT6 PAFAH1B3 SEC11C CACYBP BTBD8 IZUMO2 REXO1 E2F5 SLC38A12 NTN5 GPCPD1 PARD6A ST7L SLC7A8 ZNF799 NAGA ZC3H12D RPS19 SPIDR INVS PWWP2B SRXN1 ZBTB18 YWHAB JPH1 HAS2 FAM13A ATAD3A FHL1 XPO6 ZNF513 CIPC HSPA1L PHF1 PARP14 RPL29 ANKRD12 H3C12 PCDH9 SSR1 KLHL21 ERCC4 IQCC TRIM9 VASH1 MEN1 NLRP1 MRPS26 WRAP73 ACTB CTSZ FUT1 NR1D1 SH3PXD2B CERS6 CDK16 SDCBP2 VPS51 NCAM1 CEBPB TMEM184B TGFB1I1 GCHFR RNASE12 LIPC ZNF850 CYP2F1 EMC10 NAT10 NRARP MC1R SULT2B1 DLD ANKRD6 LAMB1 ACP7 ETV2 RCAN3 GGA2 CPNE8 PER3 FGD4 GTF2IRD1 SLC38A9 CHCHD7 OPRM1 DET1 TES ZNF234 GXYLT1 BLOC1S5 MZB1 LRRC8B NEBL TOMM40 ZCCHC24 ECE1 ATP2B1 SAE1 ERRFI1 LDHB PRF1 DBF4B ZNF146 UQCC3 ACTG1 H4C3 STPG2 RPL11 CYP2R1 SLC35E2B PLK3 CD3E PNPO CCDC71L NGRN CYB561D2 BBLN SLC12A7 COX17 MRGPRX1 USP3 PA2G4 CENPH TEF ATP11B SMAD3 JMJD8 TWF1 PABIR2 DMWD SHH CLNS1A PAX5 PHKA1 ELMOD2 TPSD1 TRIM36 PRKAR1B SHB CTU1 HMGN4 CLIC4 MAN2B2 RAB39A ANGPT1 MYLIP RNF223 SMG9 FGD3 ID1 CMIP SVEP1 CDK15 TNFRSF8 PAQR4 FAM120AOS CD2BP2 SMIM20 IFI16 EREG SLC2A4 AHCYL2 DRAM1 HLA-DRB5 TCAF2 RIT2 BICRA ZNF160 NCAPG2 LAMA5 CHRNA4 KLK8 APLP1 BCAT2 ZNF575 ZNF79 NCOA5 N4BP1 FOXK2 HSD17B14 SEC24A NFIA PDPR ZNF417 ZNF551 DHODH NDUFAF3 ACTN4 BAX CDC20 CFAP54 RPS24 BCL2 TMEM221 ZNF419 NQO1 ZSCAN20 COL22A1 H2AC6 RAP1A TRMT10C PREP FAABTP PRPF19 SH2D5 ZNF211 RGS16 CRISPLD2 FXR2 AKR1B1 MED13L GNL3L SLC35A1 SCGB2B2 TRAF3 ZNF841 PIGA CLP1 FAT2 HP1BP3 AP2S1 ZNF219 MEA1 TNNI3 IER5L SPRYD7 BCL6 PRPF40B PLTP MEIS3 SELENOF WASF3 IRF2BP1 SAMD9 CAMTA1 GBA1 TENT5B RHEBL1 YBX3 SOCS1 SLC7A5 C1GALT1 CYP46A1 AIPL1 GABBR2 PFKFB2 DIAPH2 GGA1 LEP SLC35E1 E2F3 MIA RABGEF1 SYT12 RAVER1 COX6B2 PLK2 SLC25A45 TREH LMTK3 GADL1 NTAQ1 NPAS1 B3GAT3 ENC1 GALNT15 MPRIP IFRD1 RAB11A INSL3 OSBPL11 H2AC16 PRP4K PTPN6 WDR74 HLA-B TBC1D2 TMEM120B DCUN1D5 SDHB RALGPS1 PTMA SLC16A4 NCOR2 ZNF787 ERVMER34-1 CIRBP MFSD12 XPO1 ZNF773 RPS19BP1 FBL ZNF28 KIAA1143 SCARB1 NME7 AURKAIP1 MCM7 CCL22 FGF19 TRIB1 ZC3H4 ARHGEF19 PIP4K2C TSKS UBE2J2 ZBTB38 PLCD1 CPA6 C12orf75 ZNF559 PFDN5 ATP2B2 CPT1C KYAT3 NCEH1 COMMD1 USP47 RGS14 METTL27 ZNF383 ZNF433 RNF212 TERF2 NIPAL1 DIP2A PBX1 FGF21 C1orf116 SKIC8 SPATA12 GANC ZNF888 WDR73 WSB1 LRP12 MTF2 ZNF579 ZNF223 MTMR1 SGK3 PLEKHG1 ZNF580 MTHFSD SPATA16 ARMCX5-GPRASP2 SASH1 ARTN FAM156B SEMA4B SLC25A25 MCTP2 LENG1 CDK20 PLXNA1 RMDN1 VKORC1 ATP6V0A2 GJB5 PAIP2B PRXL2A SUPT5H SHD EBP ETFB RGS3 CIAO2A NTMT1 LYPD3 FAM90A26 ZNF48 FADS6 COL6A1 CIB3 RGL1 PRDM11 ADAMTSL5 MRM3 MAN1A2 EXOC1 PARP11 DBN1 TTC29 PTOV1 PQBP1 BCL10 RPS6KA1 RANGAP1 ZNF695 XBP1 C18orf32 OTUD5 VPS4B ZNF549 C12orf76 LIMK1 CYB5A GATA4 ZNF761 HHIPL1 RNF122 RLIG1 SDHAF1 BRCA2 TIMM10 MNMIP1 INSIG1 RHCG CAPNS1 FNTB CDC50B ROMO1 GPR107 FHIP1B B4GALNT1 SYT17 H3C4 RAB3IP MSH6 MAP7D1 DPP9 PRPF6 NETO2 SNX4 NXT1 C13orf46 TAPBPL CCR7 DKKL1 NAIF1 RNASEH2C RPS6KA3 UTP15 ZNF616 EIF5A2 DEDD2 PRDX3 SHANK2 DLGAP2 HAPLN4 FBXO11 MYBL1 CPT2 TMEM245 EXPH5 SARDH MTIF3 ACLY SRSF10 DAAM1 TSPAN3 YTHDC2 ATP1A3 ZNF423 TGFBR3 HABP4 RAD52 PIAS1 MYPOP PTH2 INPP5A ST6GALNAC3 ZNF600 CMA1 RAI14 GSK3A TXNL4A PATJ ANKRD9 ZNF547 LIG1 ESS2 SMUG1 NAB2 FANCC ERP44 DENR MAP3K10 MFN2 TRMT10B KDM6B NDUFB4 ZNF282 FBXL20 SLC17A9 MTHFD1L CORO7 DELE1 ZMAT5 LTBP2 NAP1L5 KCNK9 CD19 SCAMP2 ARL6IP6 ATF3 ZNF709 CRK PLEKHO2 ZNF587 ZNF444 SLC25A32 NFKBID TSLIG3C PLAUR PRSS8 CCDC97 JPH2 SLC27A1 USP9X GRAMD1A TACC2 TSKU ZBTB8B CHD9 ECH1 KBTBD12 E2F2 CIC PMM2 JUNB ULBP2 NF2 ZNF347 FAM111A ZNF331 EEF2K RPLP1 P2RX7 KPNA2 EIF4B ARHGAP8 GALP ZFYVE19 NABP1 ACAA1 PSMD3 MR1 UGGT2 CAV1 BDH1 GPX2 FOXO3 SLC25A33 COPRS GRK7 CDC20B PIP4K2A SETD1B PILRA PRRT2 CCDC6 FLNB CLDN15 CPLX2 TRIM24 LBHD1 INIP H3C1 MN1 SEPTIN11 CAVIN4 CLMB ADTRP LY6D ZNF584 HIF1A UBIAD1 ZNF552 AQP4 IQGAP1 CUTA PPP1R12C TRIM55 ZNF324 PRKAG2 CRABP1 POM121L12 HIPK3 FBXL2 FOXN3 RHOU CADM2 LMBR1L NLGN1 FOS SNX30 PTPN1 PSMB3 SRP19 TUBGCP4 KLC3 EIF3B OXR1 LDHD CARTPT GFI1 HDAC6 PKN2 GAPDH MAP2K1 ATG14 APH1B LDLRAP1 NINL CDK14 HAUS8 ATF7IP KCTD12 SAT2 BEND3 ARL6 HIF3A BRD2 PSD3 NCOA3 ZNF630 GPSM2 ACADVL TFE3 DHRS4 MAN1C1 CKM DOHH GOLGA6L7 CYCS CFAP161 MPI SPEN TNFRSF6B SOWAHC TFDP2 SLC35B1 TSC22D4 NEIL2 AGRN ZNF212 TIPE1 GDF9 LYPD5 B3GNT5 KLK11 ISCA1 DST ARHGEF1 RALBP1 EIF2A CERS5 MYO15A TRAPPC8 CELF6 DHDH NIP7 PPP6R1 LYPLA1 NDUFS5 COPS2 C11orf24 SULT1A1 KAT8 B2M ALCAM CYP2S1 NDUFA8 ANKRD22 MTURN KANSL1 VAMP3 ZXDC SUB1 WDR47 DNAJB6 MORF4L1 SLCO4C1 PPP5C FOXL1 IER5 SMTN BLVRB SLC27A5 CENPQ DMBX1 CFAP92 VASP GOLGA4 MFAP1 ATP6V0A1 MIA3 CLCN3 TOX4 PUM1 ANKK1 WDR36 PRMT2IP TBL3 MFSD8 BANF2 RBIS GJB4 GGPS1 ARL2BP ANP32A ACOT13 FAM167A NID2 MNX1 CGB7 FKBP5 TEN1 CABIN1 C1orf50 EIF1 HES4 UQCRFS1 PTPRH MED28 SLC30A1 NCAPD3 EPHB3 MRAS TRIO ZNF180 DPCD CTDNEP1 POC1A HSPBP1 LGALS1 S100PBP MYADM ARNT BTG1 LATS2 CMAS PARD6B CYTH4 GBX1 SBK2 PNP SERTAD3 COA3 IGSF9B FOSB ZMYM1 GGCT ADAM11 TXLNB PTGES3 TIAM1 FABP6 UBE4B MYEOV KCNG1 PIN4 GRIN2D CBFA2T2 MMP24OS VWA3B SLC15A2 ABTB3 KHDRBS1 SLC28A3 GRHL3 TP53TG3F MECP2 AAAS OXCT1 PXN BICD2 GCAT RAB28 PNRC1 CCL17 PRSS3 ZFP42 LRRC23 ZNF784 EIF3K TMEM38B MRS2 AKR1B15 ROR1 OAZ1 PSRC1 SYT5 NAA60 H2BC21 IRGQ USP22 USO1 GPR137 PSMD8 FUZ FIZ1 A2ML1 ZNF613 TPD52 AGAP3 GHITM MYG1 ASB7 BTNL9 NSMF SET STARD9 SCAF1 IKZF1 TTC8 HNRNPD TEAD2 SLC1A5 CD63 CDC14A PTCD2 TRAPPC11 LRP6 RPL23A CACFD1 OR8B8 VAC14 RPL35 ELP1 CFAP251 MTMR9 PTK6 MUS81 ASB8 GARNL3 LTBP4 GDPD4 MAGEF1 ADNP2 CCSER1 LMNTD2 ZNF428 FEM1A FTL NDST1 DCLRE1B PSD2 KCNH2 CEP20 BFAR ALDH1L1 PODXL FAM156A C19orf81 FARP2 LIN54 PAGR1 CD74 ABRACL ATR GFOD2 GOLM2 DHFR2 MADD TK2 GABARAPL1 TSPAN4 SPATA13 CHD6 APLP2 FERMT1 NDUFA7 RAB6A RRAS2 MYL12A NRGN CASP2 STOML1 FMN1 MATCAP2 DLG2 PRKCG POLM EIF2S1 PSKH1 ESR1 FSCN1 CLDND2 EBPL TRIM26 ODAD1 LSR DDX24 MAP3K7CL RHBDD2 SLC38A1 ZNF875 GPR32 HOOK1 ZNF597 ALG10B PLEKHG2 WAS TUG1 VCAN HROB TMEM40 PPP1R12A PTP4A2 TXN2 FBXL13 IFI6 HPCAL4 WFDC1 PARK7 VWF TMEM14C SV2B PADI3 EEIG1 RAP1GAP KIFC1 NCF1 KCTD20 AACS CHID1 ABO BLOC1S6 BKGD GTF2E2 CS DACH2 LIPG UCKL1 KRAS PHACTR1 CNOT6 SAT1 SIGLECL1 HAUS5 NOM1 ZNF608 SMDT1 SELENOW CAMSAP1 NR4A1 RAPGEF3 HINT1 CFL1 CITED4 TYW3 LPCAT2 FGGY SEL1L2 CNOT2 HDDC2 HTR1D RPL21 EVI5 GPR3 SLC38A8 PPP6C TSPAN9 RCN1 TFAP2C TRNT1 NECAP2 COQ8B KLHL24 ZNF628 KHDRBS3 CLSTN3 SHMT2 BMP2 SERPINB8 TOR2A NSFL1C NUMBL PPCDC RUNX1 CRY2 ARAP1 UBASH3B TBC1D1 PDHX COQ2 LRRC8D SACK1A GDF2 CLDN4 UBE2V1 GRB2 PPP1R37 GLS NDRG4 SMAP2 NPR3 CTDSPL2 MMEL1 PPM1H POLR2H DHX34 CHPF2 AHDC1 OCEL1 PDE8A BMAL2 RBM33 CEACAM19 ACSF2 DZIP1L TUBGCP2 AUH DDOST FIBIN MYBPC2 ZFAND1 PARP4 MINAR1 NPTN POLD4 FBXL8 HARBI1 EPHA2 SERF2 FBRSL1 SHC1 KLHL11 XRCC5 TCHH PLS3 EFNB1 RBM3 GLI1 PNMA8B TMCO4 ORAI3 H2BC18 FHOD1 RNF5 SGO2 NUDT18 GAPVD1 KLHL8 GRWD1 KCNG4 SLC1A3 CCDC9 SPMIP1 SLC2A10 HSPA13 HCFC2 PMM1 CUL7 BZW2 WWP1 ERICH1 THY1 NALF2 FBXO27 MAP4K4 SEMA6C PPL ASXL1 LHFPL5 KLF4 ZNF345 ISOC2 AHNAK CLINT1 TRIT1 ZBTB40 TLE3 GPBP1L1 PREX1 IL13RA1 WEE1 GNA12 ULBP3 MED25 SH3RF2 TPRG1L ALG14 CC2D1B LGALS3BP ABTB1 QRICH1 MYO3B MYOM1 ZNF33B AP1AR HNRNPA1L2 CASP9 PACRGL TMPRSS13 ATG3 SLC13A4 CA5A KPNB1 SLC22A23 RSL24D1 ZFP64 BRMS1L GOLGA3 ZNF226 RYBP ERVFRD-1 NID1 CDH3 ACAD9 CASP8AP2 SMIM10L2A CXXC1 DUX4 FOXP1 MANBAL PPFIA1 ZBTB22 MCEMP1 TBCD MRPS16 KLHL26 TMEM222 SUN2 INCENP MTARC1 UQCRHL IFT27 UBR2 TMX4 PYGB LENG8 PNKP LMBRD2 PTPN12 GADD45B RELL1 AP5Z1 RPS21 VGLL4 MTCL2 CHRNB1 KLK6 TMEM167B TMEM147 SWI5 MYL6 PITPNM1 LRRC58 ZNF112 CDH11 PAFAH2 FBXO22 GPBP1 GATM TIFA ZNF132 VSIG10L SHOC1 KCNB1 TMEM129 ZNF462 BMX ERCC1 TMEM114 ISY1-RAB43 SERTAD1 C2CD5 CPLANE2 PLCL1 DAB2IP CATSPERG RARA GMEB1 OLFM1 PTPRF PGAP4
